Paper: PMC6930785
Source: Rummagene, which extracts columns of genes from supplementary tables. Genes are given as human symbols even where the study used another organism, and not in the table's order.

Column: ECAM2019-9147072.nxml--Node1
Caption: score (Figure 3). The interacted proteins with a combined score ≥0.9 are presented in **Table 4**  Interacted proteins with combined score ≥0.9MYH9APOC3TUBA1AAPOA2TUBA4AITIH2HRGTFIGFBP1LBPRSU1PPBPTHBS1C4APROCC1QCVWFHIST3H3CPTPM4TLN1APOA4HSP90AA1C9AHSGCRPPON1ACTN1FETUBCETPFBLN1IGFBP3C8AITIH4PF4HSP90B1
Genes (37): H4C1, IGFBP3, C1R, C1QC, ITIH2, AHSG, FLNA, ACTN1, C8A, CD14, TPM4, APOA5, PPBP, SAA1, TUBA1A, PON1, SERPINA5, IGFBP1, APOA2, PF4, MYL6, TUBB, ILK, HSP90AA1, ITIH3, APOA4, PLTP, C4A, TLN1, TF, THBS1, APOC3, HSP90B1, VWF, CP, EFEMP1, ADIPOQ

Column: ECAM2019-9147072.nxml--Node2
Genes (36): PON1, TPM4, RSU1, ITIH4, APOA4, TLN1, HRG, C9, TF, THBS1, FBLN1, CETP, VWF, PROC, MYH9, C4A, CP, FETUB, ACTN1, TUBA1A, H3-4, CRP, IGFBP3, TUBA4A, PPBP, C8A, AHSG, ITIH2, PF4, IGFBP1, HSP90B1, APOC3, LBP, HSP90AA1, C1QC, APOA2
